Gene lists read by software from the paper's tables and supplementary files (Rummagene). Names were converted to human gene symbols, whatever the organism studied; row order is not kept.

Genes (12): MIF, IL13, SFTPD, TIMP1, MMP9, IL10, SFTPB, IL4, SFTPC, HLA-G, IL5, SERPINF1
Column: 13287_2022_Article_2794.nxml--Mediators
Caption: Expression of IL-**1**  Proposed therapeutic effects of hAECs and responsible mediators in COVID-19MIFIL-10PGE2HLA-GIL-5AMPsAng-(1-7)SP-ASP-BSP-CSP-DTIMP-1TIMP-2PerlecanHyaluronic acidPEDFMMP-9IL-4IL-13

Paper: PMC8949831
